Paper: PMC4786116 (part 2 of 2)
Gene lists read by software from the paper's tables and supplementary files (Rummagene). Names were converted to human gene symbols, whatever the organism studied; row order is not kept.

Column: pone.0150629.s006.xlsx-Cell_Morphology-Unnamed_5
Genes (5): AKAP13, GNA13, MARCKS, NTN1, SYNM

Column: pone.0150629.s006.xlsx-Cell_Morphology-Unnamed_6
Genes (15): AGA, CACNA1D, CHL1, LDLR, MAPT, MBNL2, NCAM1, NFASC, PAX8, PLEC, PPP3CA, PTPN13, SPG7, UGCG, ZNF423

Column: pone.0150629.s006.xlsx-Cell_Morphology-Unnamed_8
Genes (9): AGA, CHL1, MAPT, NCAM1, NFASC, PLEC, PPP3CA, PTPN13, SPG7

Column: pone.0150629.s006.xlsx-Cell_Morphology-Unnamed_9
Genes (12): AGA, CACNA1D, CBLN3, COL25A1, ESR2, HOXD1, KLF7, PAX8, PTPN13, SEZ6L2, SLIT2, VAX2

Column: pone.0150629.s006.xlsx-Cell_Morphology-Unnamed_10
Genes (5): CHL1, NRP1, NTN1, SLIT2, VAX2

Column: pone.0150629.s006.xlsx-Cell_Morphology-Unnamed_13
Genes (19): ATXN1, CHL1, COL25A1, DOCK1, FARP1, FER, FNBP1, ITGB1, KLF7, MAPT, NCAM1, NRP1, NTN1, PLD1, PSEN1, RIMS3, SDK2, SLIT2, UGCG

Column: pone.0150629.s006.xlsx-Cell_Morphology-Unnamed_14
Genes (12): AKAP13, GNA13, GRK2, ITGB1, ITGB4, MARCKS, MPRIP, MYO10, NTN1, PLD1, SYNM, TNIK

Column: pone.0150629.s006.xlsx-Cell_Morphology-Unnamed_15
Genes (19): ATXN1, COL25A1, DOCK1, FARP1, FER, FNBP1, ITGB1, KLF7, MAPT, NCAM1, NRP1, NTN1, PLD1, PSEN1, RIMS3, SDK2, SLIT2, UGCG, VAX2

Column: pone.0150629.s006.xlsx-Cell_Morphology-Unnamed_16
Genes (8): ADAM12, DOCK1, GNA13, MAPT, MARCKS, PSEN1, TCF3, TPD52

Column: pone.0150629.s006.xlsx-Cell_Morphology-Unnamed_17
Genes (5): CHL1, KLF7, MAPK8IP3, PAFAH1B1, PTPRA

Column: pone.0150629.s006.xlsx-Cell_Morphology-Unnamed_19
Genes (13): AGA, CACNA1D, CHL1, MAPT, NCAM1, NFASC, NHERF1, PLEC, PPP3CA, PTPN13, SPG7, TCTN2, ZNF423

Column: pone.0150629.s006.xlsx-Cell_Morphology-Unnamed_21
Genes (10): AGA, CHL1, MAPT, NCAM1, NFASC, PLEC, PPP3CA, PTPN13, SPG7, ZNF423

Column: pone.0150629.s006.xlsx-Cell_Morphology-Unnamed_23
Genes (8): CHL1, COL25A1, KLF7, NRP1, NTN1, PLD1, SLIT2, UGCG

Column: pone.0150629.s006.xlsx-Cell_Morphology-Unnamed_24
Genes (8): CACNA1D, CBLN3, ESR2, HOXD1, KLF7, PAX8, SEZ6L2, SLIT2

Column: pone.0150629.s006.xlsx-Cell_Morphology-Unnamed_25
Genes (9): CACNA1D, CBLN3, ESR2, HOXD1, KLF7, PAX8, PTPN13, SEZ6L2, SLIT2

Column: pone.0150629.s006.xlsx-Cell_Morphology-Unnamed_27
Genes (22): AGA, CACNA1D, CHL1, CXCR4, DNM3, KLF7, LDLR, MAPK8IP3, MAPT, MBNL2, NCAM1, NFASC, PAFAH1B1, PAX8, PLEC, PLXNB2, PPP3CA, PTPN13, PTPRA, SPG7, VAX2, ZNF423

Column: pone.0150629.s006.xlsx-Cellular_Function_Maintenance-Unnamed_10
Genes (13): B4GALT1, CACNA1D, CFTR, CLASP1, ERC1, MIA3, NCAM1, PLD1, PPP3CA, RAB3GAP1, RIMS3, SYTL2, TFEB

Column: pone.0150629.s006.xlsx-Cell_Death_Survival-Unnamed_1
Genes (139): ABCB1, ACO2, ADAM12, ADAM17, ADRA1A, AGA, AGO4, ANO6, ANXA11, ARHGDIB, ATF7, ATG12, ATG7, ATXN1, B4GALT1, BRCA2, CCDC8, CCHCR1, CCNL2, CDC7, CDK9, CFTR, CHL1, CLASP1, COL25A1, CSE1L, CUL4A, CUX1, CXCR4, DACH1, DKK3, DNMT3A, EEF1D, EGLN2, EIF4E, ERBB3, ERC1, ESR2, ETV5, FANCA, FER, FUBP1, GAB1, GATA4, GNA13, GPER1, GRK2, HDAC4, HINT1, HIPK3, HLA-B, HOXA11, HSF2, ING3, INSR, ITGB1, ITGB2, ITGB4, IVNS1ABP, KCND3, KIFC3, KLF7, KMT2A, LAMA3, LDLR, LEF1, LRP1, LRP2, LRP6, MAP3K5, MAP4K4, MAPT, MCM10, MPRIP, MTF1, NCAM1, NCOR2, NDRG1, NDUFAF4, NFATC1, NR4A2, NRP1, NSD1, NTN1, OGFOD1, PAFAH1B1, PAK2, PARP1, PAX3, PAX8, PCDHGA4, PDE4D, PDIA2, PDX1, PHF1, PLD1, PLEKHO1, PPP3CA, PRDM2, PRDM5, PRTFDC1, PSEN1, PTCRA, PTHLH, PTPN13, RARA, RBM5, RNF130, RUNX2, SCIN, SELENON, SH3BP2, SLIT2, SMAD6, SPINT2, SPTBN1, STAG1, STIL, STK4, SUZ12, TBX3, TCF3, TFAP2A, TFEB, TIAL1, TK1, TPD52, TTN, UBE2V1, UGCG, WNT3, ZBTB7A, ZFP36, ZFP36L1, ZFP36L2, ZIC1, ZMYM2, ZNF385B, ZNF423

Column: pone.0150629.s006.xlsx-Cell_Death_Survival-Unnamed_2
Genes (166): ABCB1, ACAT1, ACO2, ADAM12, ADAM17, ADRA1A, AGA, AGO4, ANO6, ANXA11, ARHGDIB, ATF7, ATG12, ATG7, ATXN1, B4GALT1, BRCA2, CACNA1D, CALM1, CCDC8, CCHCR1, CCNL2, CDC7, CDK9, CFTR, CHL1, CLASP1, COL25A1, CSE1L, CUL4A, CUX1, CXCR4, DACH1, DKK3, DNMT3A, DOCK1, DYNC1I1, EEF1D, EGLN2, EIF4E, ERBB3, ERC1, ESR2, ETV5, EYS, FABP3, FANCA, FER, FUBP1, GAB1, GATA4, GGPS1, GNA13, GPER1, GRK2, GULP1, HDAC4, HINT1, HIPK3, HLA-B, HOXA11, HSD17B4, HSF2, ING3, INSR, ITGB1, ITGB2, ITGB4, IVNS1ABP, KCND3, KIFC3, KLF7, KMT2A, LAMA3, LDLR, LEF1, LRP1, LRP2, LRP6, MAGI1, MAP3K5, MAP4K4, MAPT, MCM10, METAP2, MPRIP, MSI2, MTF1, NCAM1, NCOR2, NDRG1, NDUFAF4, NFATC1, NFIX, NR4A2, NRP1, NSD1, NTN1, OGFOD1, PAFAH1B1, PAK2, PARP1, PAX3, PAX8, PCDHGA4, PCK2, PDE4D, PDIA2, PDX1, PHF1, PLD1, PLEC, PLEKHO1, PPP3CA, PRDM2, PRDM5, PRTFDC1, PSEN1, PTCRA, PTHLH, PTPN13, PTPRA, PTPRT, RAD17, RARA, RBM5, RNF130, RUNX2, SCIN, SELENON, SGK3, SH3BP2, SH3PXD2A, SLC11A2, SLC29A2, SLIT2, SMAD6, SPG7, SPINT2, SPTBN1, STAG1, STIL, STK4, SUZ12, TBX2, TBX3, TCF3, TFAP2A, TFEB, TIAL1, TK1, TNPO2, TPD52, TTN, UBE2V1, UGCG, WNT3, ZBTB7A, ZFP36, ZFP36L1, ZFP36L2, ZIC1, ZMYM2, ZNF229, ZNF385B, ZNF423

Column: pone.0150629.s006.xlsx-Cell_Death_Survival-Unnamed_3
Genes (79): ABCB1, ADAM17, AKAP13, ATG12, ATG7, ATXN1, BRCA2, CAMK2B, CDC7, CDK11B, CHD4, CSE1L, CUX1, CXCR4, DOCK1, DUSP7, DYNC1I1, EIF4E, ERBB3, ESR2, ETV5, FAAP20, FANCA, FAT1, FER, GAB1, GATA4, GRK2, GRK4, HINT1, HSF2, INSR, ITGB1, ITGB2, KIFC3, LAMA3, LEF1, LRP1, MAP3K5, MAPT, METAP2, NCAM1, NDRG1, NDUFAF4, NR4A2, NRP1, NTN1, OTUD7B, PAK2, PARP1, PAX3, PCDHGA4, PDX1, PPP3CA, PSEN1, PTHLH, PTPN13, PTPRA, PTPRT, RAD17, RARA, SGK3, SLC11A2, SLC19A1, SLC37A4, SMAD6, SYMPK, SYNM, TBX2, TBX3, TCF3, TFAP2A, TFEB, TPK1, UBE2V1, UGCG, USP36, ZFP36, ZMYM2

Column: pone.0150629.s006.xlsx-Cell_Death_Survival-Unnamed_4
Genes (72): ABCB1, ADAM17, AKAP13, ATG12, ATG7, ATXN1, BRCA2, CAMK2B, CDC7, CDK11B, CHD4, CUX1, CXCR4, DOCK1, DUSP7, DYNC1I1, EIF4E, ERBB3, ESR2, FAAP20, FANCA, FAT1, FER, GAB1, GATA4, GRK2, GRK4, HINT1, HSF2, INSR, ITGB1, ITGB2, KIFC3, LAMA3, LEF1, LRP1, MAP3K5, MAPT, METAP2, NCAM1, NDRG1, NDUFAF4, NR4A2, NRP1, NTN1, OTUD7B, PAK2, PARP1, PAX3, PCDHGA4, PDX1, PPP3CA, PSEN1, PTHLH, PTPN13, PTPRA, PTPRT, RARA, SLC11A2, SLC19A1, SLC37A4, SYMPK, SYNM, TBX2, TCF3, TFEB, TPK1, UBE2V1, UGCG, USP36, ZFP36, ZMYM2

Column: pone.0150629.s006.xlsx-Cell_Death_Survival-Unnamed_5
Genes (124): ABCB1, ACAT1, ACO2, ADAM12, ADAM17, ADRA1A, AGA, ATF7, ATG12, ATG7, ATXN1, BRCA2, CCDC8, CCHCR1, CCNL2, CDC7, CDK9, CHL1, CLASP1, COL25A1, CSE1L, CUX1, CXCR4, DKK3, DNMT3A, DOCK1, DYNC1I1, EEF1D, EGLN2, EIF4E, ERBB3, ESR2, EYS, FANCA, FER, FUBP1, GAB1, GATA4, GGPS1, GNA13, GRK2, GULP1, HDAC4, HINT1, HLA-B, INSR, ITGB1, ITGB2, ITGB4, IVNS1ABP, KIFC3, KLF7, KMT2A, LAMA3, LDLR, LEF1, LRP1, LRP6, MAGI1, MAP3K5, MAPT, MCM10, METAP2, MSI2, MTF1, NCAM1, NCOR2, NDRG1, NDUFAF4, NFATC1, NFIX, NR4A2, NRP1, NTN1, OGFOD1, PAFAH1B1, PAK2, PARP1, PAX3, PCDHGA4, PCK2, PDE4D, PDX1, PHF1, PLD1, PLEC, PPP3CA, PRDM2, PRDM5, PRTFDC1, PSEN1, PTCRA, PTHLH, PTPN13, PTPRA, PTPRT, RARA, RBM5, RUNX2, SCIN, SH3BP2, SH3PXD2A, SLC11A2, SLC29A2, SLIT2, SMAD6, SPTBN1, STK4, TBX2, TCF3, TFAP2A, TK1, TNPO2, TPD52, TTN, UBE2V1, UGCG, WNT3, ZBTB7A, ZFP36, ZMYM2, ZNF229, ZNF385B, ZNF423

Column: pone.0150629.s006.xlsx-Cell_Death_Survival-Unnamed_6
Genes (80): ABCB1, ACO2, ADAM17, ATG12, ATG7, ATXN1, BRCA2, CCDC8, CCNL2, CDC7, CLASP1, CSE1L, CUX1, CXCR4, DKK3, DNMT3A, DOCK1, EIF4E, ERBB3, ESR2, EYS, FANCA, FER, FUBP1, GAB1, GATA4, GRK2, GULP1, HDAC4, HINT1, ITGB1, ITGB4, KIFC3, KMT2A, LEF1, LRP1, LRP6, MAP3K5, MAPT, MCM10, MSI2, NCAM1, NDRG1, NDUFAF4, NFIX, NR4A2, NRP1, NTN1, OGFOD1, PAK2, PARP1, PAX3, PCK2, PDE4D, PDX1, PHF1, PRDM2, PRDM5, PRTFDC1, PSEN1, PTHLH, PTPN13, PTPRT, RARA, RBM5, SCIN, SLC11A2, SLC29A2, SMAD6, STK4, TCF3, TFAP2A, TK1, TNPO2, TPD52, UBE2V1, UGCG, ZFP36, ZNF229, ZNF385B

Column: pone.0150629.s006.xlsx-Cell_Death_Survival-Unnamed_7
Genes (45): ADAM17, AKAP13, ATG7, BRCA2, CAMK2B, CDK11B, CUX1, CXCR4, DOCK1, DUSP7, EIF4E, ERBB3, FAAP20, FANCA, FER, GAB1, GRK2, GRK4, HINT1, HSF2, INSR, ITGB1, KIFC3, LEF1, MAP3K5, MAPT, NCAM1, NDUFAF4, NRP1, NTN1, OTUD7B, PARP1, PTPN13, PTPRA, PTPRT, RARA, SLC19A1, SLC37A4, SYMPK, SYNM, TPK1, UBE2V1, UGCG, USP36, ZFP36

Column: pone.0150629.s006.xlsx-Cell_Death_Survival-Unnamed_8
Genes (63): ABCB1, ACO2, ADAM17, ATG7, BRCA2, CCDC8, CCNL2, CDC7, CLASP1, CSE1L, CUX1, CXCR4, DKK3, EIF4E, ERBB3, ESR2, FANCA, FER, FUBP1, GAB1, GATA4, GRK2, HDAC4, HINT1, ITGB1, ITGB4, KIFC3, KMT2A, LRP1, MAP3K5, MAPT, MCM10, NCAM1, NDRG1, NDUFAF4, NR4A2, NRP1, NTN1, OGFOD1, PAK2, PARP1, PAX3, PDE4D, PDX1, PHF1, PRDM2, PRDM5, PRTFDC1, PSEN1, PTHLH, PTPN13, RARA, RBM5, SCIN, SMAD6, STK4, TCF3, TFAP2A, TPD52, UBE2V1, UGCG, ZFP36, ZNF385B

Column: pone.0150629.s006.xlsx-Cell_Death_Survival-Unnamed_10
Genes (6): AGO4, BRCA2, CDC7, DNMT3A, NRP1, RAD17

Column: pone.0150629.s006.xlsx-Cell_Death_Survival-Unnamed_11
Genes (15): AKAP13, BRCA2, CAMK2B, CDK11B, DUSP7, FAAP20, FANCA, FER, GRK4, HSF2, PARP1, PTPRA, SYMPK, TPK1, ZFP36

Column: pone.0150629.s006.xlsx-Cell_Death_Survival-Unnamed_12
Genes (20): ATG7, CSE1L, EIF4E, ESR2, FER, HDAC4, HINT1, ITGB4, KIFC3, MAP3K5, NRP1, PARP1, PCK2, PDE4D, PRDM5, PSEN1, PTHLH, PTPN13, TFAP2A, UGCG

Column: pone.0150629.s003.xlsx-TCGA_Methyl_binary-Unnamed_1
Caption: of 763 unique probes reported in S2 Table. In binary grouping, 164/468 (35%) probes (**S3 Table**)  List of TCGA Methylation-Expression correlations according to published Binary method.(XLSX)  Click here for additional data file
Genes (353): ABHD1, ACAD10, ACO2, ADAM12, ADRA1A, AFMID, AGA, AHNAK, ANKMY1, ANO7, ARFGEF3, ARHGAP21, ARHGDIB, ARHGEF10, ARVCF, ASB4, ASPHD1, ASPHD2, ASXL1, ATP8B3, ATXN1, B4GALT1, B4GALT6, BAIAP2L2, BCAT2, BCL7A, BIVM, BKGD, C19orf33, C6orf62, CACNA1D, CALHM2, CBLN3, CCDC57, CCDC8, CCHCR1, CDK11B, CHD6, CHL1, CHPF2, CLASP1, CLDN11, CLN5, CMBL, COLGALT1, CPNE7, CPQ, CSDE1, CSMD2, CXCR4, DACH1, DDC, DENND1B, DGCR2, DKK3, DNMT3A, DOCK1, DPP10, DTWD2, DYNC1I1, EGLN2, EHD2, EIF4E2, ELP4, ENPP3, ENTPD4, EPB41L1, EPHA3, ERBB3, ERC1, ESR2, ESRP2, ESYT2, EVI5, F2RL2, FAAP20, FABP3, FAM174B, FARP1, FBP1, FBXL7, FBXO21, FER, FERMT1, FGD2, FNBP1, FNDC3A, FOXA3, GAB1, GALNT18, GALR3, GATA4, GEMIN5, GJD3, GLT8D2, GLYR1, GNB1, GPSM3, H2AC8, HCN2, HDAC4, HECTD4, HECW1, HLA-DOA, HNRNPLL, HOXA10, HOXA11, HOXD1, HSF2BP, HSPA6, IFT80, IGF2, IMMP1L, INS-IGF2, INSR, INSYN2A, IQGAP2, ITGB2, ITGB4, ITSN2, JARID2, JPH4, KCND3, KIF16B, KIFC3, KLF7, KMT2A, LBX2, LEF1, LILRA2, LRP1, LRP2, LRRC43, LSM6, LTBP3, LTBP4, MACF1, MAGI1, MAN1C1, MAP3K5, MAP4K4, MAP6D1, MAPK8IP3, MAPT, MARCKS, MCM10, MED13L, MEGF10, MGAT5B, MPRIP, MSANTD4, MSI2, MYO10, MYOZ3, NAV2, NCKAP5L, NCLN, NCOR1, NFASC, NFATC1, NFIX, NHERF1, NINJ2, NPAS3, NR4A2, NR6A1, NRXN1, NSD1, NTM, NTN1, NXN, ONECUT2, OR51E2, OTUD7B, PABPC1L, PAFAH1B1, PAX8, PBX2, PCCA, PCDHA1, PCDHA10, PCDHA11, PCDHA12, PCDHA13, PCDHA2, PCDHA3, PCDHA4, PCDHA5, PCDHA6, PCDHA7, PCDHA8, PCDHA9, PCDHAC1, PCDHGA1, PCDHGA10, PCDHGA11, PCDHGA12, PCDHGA2, PCDHGA3, PCDHGA4, PCDHGA5, PCDHGA6, PCDHGA7, PCDHGA8, PCDHGA9, PCDHGB1, PCDHGB2, PCDHGB3, PCDHGB4, PCDHGB5, PCDHGB6, PCDHGB7, PCDHGC3, PCDHGC4, PCDHGC5, PCK2, PDCD4, PDE11A, PDE2A, PDE4D, PDIA2, PDK2, PDLIM3, PDX1, PFKP, PHF1, PHF20L1, PHF5A, PIGL, PLD1, PLEKHO1, PLXNB2, POGLUT2, POLR1H, PRDM2, PRDM5, PRKAG2, PSEN1, PSMD5, PTCRA, PTHLH, PTMS, PTPN13, RAB37, RAB3GAP1, RARA, RBFOX1, RBFOX3, RBM33, RBPMS, RERE, RFFL, RGL2, RGS1, RIN3, RIPOR1, RNF130, RNF207, RNF220, RRP1B, RTEL1, RUNX2, S100A16, SACK1G, SDCBP2, SEC22A, SELENON, SEMA6B, SEMA6D, SEZ6L2, SH3BP2, SH3PXD2A, SIK3, SKAP1, SLC11A2, SLC12A8, SLC16A3, SLC19A1, SLC29A2, SLC2A13, SLC5A10, SLC7A4, SLCO4A1, SLIT2, SMAD6, SMARCD2, SMC4, SMURF2, SNED1, SNRPN, SNURF, SOS2, SOWAHC, SPINT2, SPTBN1, SSU72, ST6GALNAC4, STK4, SYMPK, SYNM, TAF1D, TAPT1, TBC1D1, TBX2, TBX3, TCF19, TCF3, TFAP2A, TFEB, TIAL1, TK1, TKT, TLN2, TNIK, TNPO2, TNRC18, TNXB, TPD52, TRABD, TRAK1, TRDMT1, TRIO, TSEN54, TTBK1, UGCG, ULK4, UNKL, UPF2, VAMP5, VAX2, VWA1, WDR41, WDR86, WIPF3, WNT3, YIF1B, ZBTB7A, ZBTB7B, ZFP36, ZFP36L2, ZIC1, ZIK1, ZMYND8, ZNF229, ZNF382, ZNF385B, ZNF423, ZNF518B, ZNF529, ZNF660, ZNF853, ZNF875, ZSCAN12

Column: pone.0150629.s002.xlsx-TGen_Methyl_GeneExp_discretiz-Unnamed_5
Caption: To validate our findings reported in **S2 Table**  List of Methylation-Expression correlations according to discretization method.(XLSX)  Click here for additional data file
Genes (522): ABCB1, ABHD1, ACAD10, ACAT1, ACO2, ACTG1, ACTR2, ADAM12, ADAM17, ADRA1A, AGA, AGO4, AGXT, AHNAK, AIDA, AKAP13, ALDH6A1, ANAPC15, ANKFY1, ANKMY1, ANO6, ANO7, ANXA11, ARFGEF3, ARHGAP21, ARHGDIB, ARHGEF10, ARMC8, ARVCF, ASB4, ASPHD1, ASPHD2, ASXL1, ATF7, ATG12, ATG7, ATP11A, ATP8A1, ATP8B3, ATP9B, ATXN1, B4GALT1, B4GALT6, BAIAP2L2, BCAT2, BCL7A, BRCA2, C19orf25, C19orf33, C6orf62, CACNA1D, CALHM2, CALM1, CAMK2B, CAMTA1, CBLN3, CCDC57, CCDC8, CCHCR1, CCNH, CDC5L, CDC7, CDK13, CDK9, CELF5, CEP89, CFTR, CHD4, CHD6, CHL1, CHML, CHPF2, CLASP1, CLDN11, CLN5, CLPTM1L, CMBL, CNTNAP4, COA1, COL25A1, COLGALT1, COQ10A, CPLANE1, CPNE7, CSDE1, CSE1L, CSMD2, CTNS, CUL4A, CUX1, CXCR4, DACH1, DARS2, DCTN4, DDC, DDX10, DENND1B, DENR, DGCR2, DIS3L2, DKK3, DNM3, DNMT3A, DOCK1, DPP10, DPY19L4, DTWD2, DUSP7, DYNC1I1, DYRK2, DZIP1, EDEM1, EEF1D, EGLN2, EHD2, EIF4E, EIF4E2, ELF2, ELP4, EMC1, ENPP3, ENTPD4, EPB41L1, EPC1, EPHA3, ERBB3, ERC1, ERCC6L2, ESR2, ESRP2, ESYT2, ETV5, EVI5, EYS, F2RL2, FAAP20, FABP3, FAM174B, FANCA, FANCM, FARP1, FAT1, FBP1, FBXL7, FBXO21, FBXW2, FER, FERMT1, FGD2, FKBP3, FMO5, FNBP1, FNDC3A, FOXA3, FOXN3, FREM3, FTO, FUBP1, FUT6, GAB1, GALNT18, GALR3, GAREM2, GART, GATA4, GATD3, GEMIN5, GGA2, GGPS1, GJD3, GLT8D2, GLYR1, GNA13, GNB1, GOLM2, GPATCH3, GPER1, GPSM2, GRK2, GRK4, GSE1, GTSE1, GULP1, H4C5, HCN2, HDAC4, HECTD4, HECW1, HINT1, HIPK3, HLA-B, HLA-DOA, HNRNPD, HNRNPLL, HOXA11, HOXD1, HSD17B4, HSF2, HSPA6, IFT80, ING3, INSR, ITGB1, ITGB2, ITGB4, ITSN2, IVNS1ABP, JARID2, JPH4, JRKL, KCNA1, KCND3, KIF16B, KIFC3, KLF7, KMT2A, KNTC1, LAMA3, LCORL, LDLR, LILRA2, LRP1, LRP2, LRP6, LRRC36, LRRC43, LSG1, LSM5, LSM6, LTBP3, LTBP4, LZTFL1, MACF1, MAGI1, MAN1A2, MAN1C1, MAP3K5, MAP4K4, MAP6D1, MAP7, MAPK4, MAPK8IP3, MAPT, MARCKS, MBNL2, MCM10, ME2, MED13L, MEGF10, METAP2, MGAT5B, MIA3, MLLT6, MOB2, MPRIP, MRPL20, MSANTD4, MSI2, MSL2, MTF1, MTSS1, MYO10, MYOZ3, NAALADL2, NACC1, NAV2, NBEA, NCAM1, NCKAP5L, NCLN, NCOR1, NCOR2, NDRG1, NDUFAF4, NDUFB1, NFASC, NFATC1, NFIX, NHERF1, NIFK, NINJ2, NKTR, NOM1, NOSTRIN, NPAS3, NR4A2, NR6A1, NRP1, NRXN1, NSD1, NT5C, NTM, NTN1, NUDT4, NUDT4B, NXN, OGFOD1, ONECUT1, ONECUT2, OR51E2, OSTC, OTUD7B, PABPC1L, PAFAH1B1, PAK2, PARP1, PAX3, PBX2, PCCA, PCDHGA1, PCDHGA3, PCK2, PDCD4, PDE11A, PDE2A, PDE4D, PDIA2, PDK2, PDLIM3, PDX1, PFKP, PHACTR2, PHF1, PHF20L1, PLCL2, PLD1, PLEC, PLEKHO1, PLXNB2, POGLUT2, POLG2, POLR1H, POLR2F, POLR3G, PPM1E, PPP3CA, PRDM15, PRDM2, PRDM5, PRKAG2, PRRC1, PRTFDC1, PSEN1, PTAR1, PTCRA, PTER, PTHLH, PTMS, PTPN13, PTPRA, PTPRT, RAB37, RAB3GAP1, RAB40C, RAD17, RARA, RBFOX1, RBFOX3, RBM33, RBM5, RBPMS, RERE, RFFL, RGL2, RGS1, RGS13, RHOF, RIMS3, RIN3, RIPOR1, RNF130, RNF207, RNF220, RPL13, RPP14, RRP1B, RTEL1, RUBCN, RUNDC3B, RUNX2, S100A16, SAMD14, SART3, SAXO6, SCAF4, SCIN, SDCBP2, SDE2, SDK2, SEC22A, SELENON, SEMA6B, SEMA6D, SETD7, SFXN2, SH2B1, SH3BP2, SH3PXD2A, SHOC1, SIK3, SKAP1, SLC11A2, SLC12A8, SLC16A3, SLC19A1, SLC25A42, SLC29A2, SLC2A13, SLC37A4, SLC48A1, SLC5A10, SLC7A4, SLCO3A1, SLCO4A1, SLFN5, SLIT2, SMAD6, SMARCD2, SMURF2, SNED1, SNRPN, SOS2, SOWAHC, SPG7, SPINT2, SPSB1, SPTBN1, SSU72, ST6GALNAC4, ST7, STAG1, STIL, STK4, SUPT6H, SUZ12, SYNM, SYTL2, TAF1D, TAPT1, TBC1D1, TBC1D20, TBX2, TBX3, TCF3, TCP11L2, TCTN2, TFAP2A, TFEB, TGS1, THAP5, TIAL1, TIMELESS, TK1, TKT, TLN2, TMEM209, TMEM254, TNIK, TNPO2, TNRC18, TPD52, TPK1, TRABD, TRAK1, TRAPPC11, TRDMT1, TRIM11, TRIO, TRIQK, TSEN54, TTBK1, TTC13, TTN, TUBA1B, UBE2D1, UBE2D3, UBR1, UGCG, ULK4, UNKL, UPF2, USP36, VAMP5, VARS1, VAX2, VEPH1, VMA22, VPS13B, VPS16, VWA1, WDR35, WDR41, WDR86, WIPF3, WNT3, XRN1, YIF1B, YTHDC2, ZBED11, ZBTB7A, ZBTB7B, ZC3H11A, ZFP36, ZFP36L1, ZIC1, ZIK1, ZMYM2, ZMYND8, ZNF117, ZNF134, ZNF229, ZNF382, ZNF385B, ZNF410, ZNF423, ZNF518B, ZNF660, ZNF662, ZNF780B, ZNF853, ZNF875, ZSCAN12
